Paper: PMC4022603
Gene lists read by software from the paper's tables and supplementary files (Rummagene). Names were converted to human gene symbols, whatever the organism studied; row order is not kept.

Column: cl-4-e28023.pdf-4-Unnamed_1
Genes (5): PRB1 APEX1 CPS1 PRC1 DLGAP2
